Paper: PMC11406918
Source: Rummagene, which extracts columns of genes from supplementary tables. Genes are given as human symbols even where the study used another organism, and not in the table's order.

Column: 12610_2024_Article_231.nxml-Table_1-Gene
Genes (5): DCP1A, HUWE1, MSI2, FAM217A, PCSK1N
